Paper: PMC4180391
Gene lists read by software from the paper's tables and supplementary files (Rummagene). Names were converted to human gene symbols, whatever the organism studied; row order is not kept.

Column: BMRI2014-151479.nxml--Genes
Caption: and IL18BP by 295%, thus possibly inhibiting the activity of the NF-κB protein. See **Table 5**  GHK effects on antioxidant genesTLE1SPRR2CITGB4APOMPON3IL18BPHEPHFABP1PON1MT3PTGS2NF-κB2NFE2L2PTGS1GenesIL17ATNF
Genes (14): APOM, FABP1, HEPH, IL17A, IL18BP, ITGB4, MT3, NFE2L2, PON1, PON3, PTGS1, PTGS2, TLE1, TNF
